Paper: PMC11046918 (part 3 of 4)
Source: Rummagene, which extracts columns of genes from supplementary tables. Genes are given as human symbols even where the study used another organism, and not in the table's order.

Column: 12967_2024_5211_MOESM5_ESM.xlsx-B_FUS-DDIT3-eGFP_vs_WT-Table_S3_Regulated_genes_between_scaffold-cultured_HT1080_FUS_DDIT3-eGFP_cells_and_control_cell_lines
Genes (984): AAMDC, ABCB9, ABCC4, ABHD17C, ABI3BP, ABLIM1, ACP7, ACSL1, ACTG2, ACVR1C, ACY1, ADA, ADAM12, ADAM19, ADAM9, ADAMTS18, ADARB2, ADCY9, ADD3, ADGRD1, ADGRE1, ADGRE2, ADGRE5, ADGRL2, ADGRL4, ADRB2, ADTRP, AFF3, AIM2, AIMP2, AJAP1, AJUBA, AK4, AKAP6, AKNAD1, ALCAM, ALDH1A3, ALDH1L2, ALDH2, ALDH5A1, ALOXE3, ALPK1, ALPK2, AMIGO2, AMMECR1, AMPH, ANK2, ANKRD10, ANKRD30B, ANOS1, ANXA10, AP1S1, AP1S2, AP3S1, APIP, APOBEC3G, APOC1, ARG2, ARHGAP18, ARHGAP22, ARHGAP24, ARHGAP28, ARHGAP31, ARHGAP4, ARL14EPL, ARL4A, ARLN, ARMCX2, ARNT2, ASAH1, ASAP3, ASB9, ASRGL1, ASTN1, ASTN2, ATAD2, ATP10D, ATP2B4, ATP5MF, AXDND1, B3GALT5, B3GNT9, BACH1, BAIAP2, BCAP29, BCL11B, BCL2A1, BDH1, BDNF, BEX1, BEX2, BEX4, BMERB1, BMPR1B, BPGM, BRD2, BRF2, BST2, BTBD6, C19orf33, C1GALT1C1L, C1QTNF6, C1R, C3AR1, C6orf141, CACNA1A, CADPS2, CALHM5, CAMK2D, CAMK4, CAP2, CAPG, CARD16, CASP1, CAT, CBLB, CCDC148, CCDC169, CCDC190, CCDC80, CCDC92, CCL5, CCN1, CCN2, CCN3, CCND2, CCND3, CCR1, CD274, CD33, CD7, CD74, CD9, CDC42EP3, CDCA7L, CDCP1, CDH11, CDH3, CDH4, CDK14, CDKN2C, CELF2, CEMIP, CENPV, CERS4, CFAP298, CFAP300, CFAP57, CFAP96, CGAS, CHAC1, CHGB, CHRNA9, CHST15, CHST2, CIITA, CIT, CITED2, CKB, CLCF1, CLDN11, CLEC2B, CLMB, CLU, CLYBL, CMBL, CMTM8, CNPY2, COA5, COBLL1, COCH, COL17A1, COL4A6, COL8A1, COLGALT2, COMMD10, COTL1, CPA4, CPEB1, CPED1, CPNE5, CPVL, CREB3L2, CREBBP, CREM, CRHBP, CRIP2, CSDC2, CSF2RA, CSMD2, CTDSP2, CTNNA2, CTSF, CTSH, CTSO, CTSV, CXADR, CXXC4, CYP2J2, CYP2S1, CYP3A5, CYSTM1, DAB2, DAPK1, DCBLD1, DCC, DCLK1, DCUN1D5, DDR2, DDX3Y, DDX43, DENND2A, DEPDC7, DEPP1, DFFA, DGKA, DIPK1A, DIXDC1, DKK3, DLC1, DLL3, DMKN, DNAH5, DNAJB9, DNAJC12, DNAJC3, DNASE2, DNMT3B, DOK4, DPP3, DPPA4, DPYD, DSE, DSEL, DSG2, DUSP28, ECM1, EDIL3, EDNRA, EEPD1, EFNA5, EFNB2, EFR3B, EGFL7, EGR1, EID1, EIF6, ELMO1, ELMOD1, ELOVL4, EMC6, EMG1, EMP2, ENPP2, ENPP4, EPB41L1, EPHB1, EPHX2, EPOR, ERBB3, ERC2, ERI1, ERO1A, ESRRA, ESS2, ETS1, ETV1, EVI2B, EXPH5, F3, FABP4, FABP6, FAHD2B, FAIM, FAM111B, FAM114A1, FAM117A, FAM13A, FAM20C, FAR2, FAT4, FAXDC2, FBLN1, FBN1, FBXO44, FBXO5, FBXO6, FBXO8, FCHSD1, FCMR, FCRLB, FDX1, FERMT2, FEZ1, FEZ2, FGF12, FGF5, FGFR1OP2, FGFR4, FICD, FILIP1, FLNC, FLRT2, FLT1, FMN2, FN1, FOXP1, FRMD4B, FRMD6, FRMD8, FST, FSTL1, FSTL3, FTCDNL1, FUCA2, FXYD5, FZD1, FZD3, FZD8, GABRA4, GABRA5, GABRG3, GAGE1, GALNT15, GALNT16, GBE1, GBP1, GBP2, GCA, GCLC, GCLM, GCNT3, GFPT2, GJA1, GJB2, GK, GLB1L3, GLDC, GLT8D1, GLTP, GLUL, GM2A, GMFG, GNG11, GNGT2, GPD1L, GPR87, GPRC5C, GPSM2, GRAMD1B, GRAMD2B, GREM1, GRHL1, GRIK4, GRIN2A, GRPR, GSPT2, GSTA4, H2AJ, H2AZ1, H2BC21, H2BC5, H2BC8, HAS2, HAS3, HBE1, HBEGF, HCFC2, HDAC11, HERPUD1, HFE, HGSNAT, HHEX, HHIP, HIRIP3, HKDC1, HLA-B, HLA-C, HLA-DMA, HLA-DMB, HLA-DOA, HLA-DPA1, HLA-DPB1, HLA-DRA, HLA-DRB1, HLA-DRB5, HLA-F, HMGN3, HOOK3, HOXB13, HPS3, HPSE, HRH2, HS6ST3, HSD17B6, HSD3B7, HSPA12A, HSPA1A, HSPA4L, HSPE1, IAH1, ID4, IDH1, IFFO1, IFI44, IFTAP, IGF2BP3, IL13RA2, IL15, IL18R1, IL1A, IL1R2, IL1RAPL1, IL22RA1, IL23R, IL24, ILDR2, INHBA, INPP1, IQSEC2, IRAK4, IRS1, ISG20, ITGA4, ITGB2, ITGB8, KALRN, KAZN, KCNC4, KCNJ15, KCNK1, KCNN3, KCTD11, KIAA1328, KIF16B, KIF26B, KIRREL1, KIRREL3, KLHDC8B, KLRG1, KNTC1, KRT17, KRT7, KRT80, KRT81, KRT83, KRT86, KSR1, KYNU, LAIR2, LAMA1, LAMA3, LAMA4, LAMB2, LAMB3, LAMP3, LAPTM5, LCE1F, LGR4, LHX6, LIFR, LIMS1, LIPG, LIPH, LMO7, LOX, LOXL3, LRP1, LRP12, LRP5, LRRC15, LRRC38, LYPD1, LYRM7, MAGEA4, MAGEC1, MAGEC2, MAGEH1, MAOA, MAP3K7CL, MAPK13, MARCO, MATN2, MBNL2, MCTP2, MDGA2, MDK, ME1, ME2, MECOM, MED12L, MERTK, MFSD1, MGAT1, MGLL, MID2, MILR1, MLPH, MME, MMP14, MMP19, MMP3, MOB3B, MOCOS, MOXD1, MPP7, MPZL2, MRPL12, MRPS28, MS4A15, MSRB3, MT1G, MTDH, MTMR1, MTMR11, MTURN, MUC13, MYBPC2, MYH10, MYH15, MYO1D, MYO5B, MYO7B, NAA40, NAMPT, NAP1L3, NARS2, NATD1, NAV2, NBPF10, NCALD, NCAPH2, NCBP1, NCKAP5, NDRG2, NDUFA13, NECTIN1, NECTIN4, NEFL, NEK7, NFIA, NFKBIZ, NFS1, NHSL2, NIPAL2, NLRP1, NLRP2, NMB, NME3, NNMT, NOL3, NOVA1, NPC1, NPR3, NR2F1, NR6A1, NREP, NRP2, NRXN3, NSUN5, NT5E, NTNG1, NTRK1, NUCB2, NUP210, OCA2, OCLN, OGDHL, OGFRL1, OLFML2B, OLFML3, OR51B4, OR51B5, ORAI1, ORAI3, OSR2, OXCT1, OXR1, P2RX3, P4HA3, P4HB, PAEP, PAG1, PAGE1, PAIP2B, PALMD, PANK1, PAPPA2, PAPSS2, PARD6B, PARP16, PCBD1, PCBP3, PCOLCE2, PCSK1, PCYOX1L, PDCD2L, PDE4B, PDE7A, PDGFC, PDGFRB, PDGFRL, PDIK1L, PDK2, PDLIM1, PDLIM3, PDLIM5, PDPN, PDXDC1, PDZD2, PELI2, PEX11A, PEX5L, PFDN6, PFKFB2, PGM2L1, PHACTR1, PHF11, PHGDH, PHLDB2, PHLPP1, PIERCE1, PITPNC1, PKIA, PKIG, PLA2G6, PLAG1, PLAT, PLAU, PLB1, PLCG2, PLEK2, PLEKHA7, PLEKHH2, PLK2, PLK4, PLOD2, PLPP3, PLPP5, PLS1, PM20D2, PNPLA3, PNPLA4, POGLUT2, POLR3K, POMT1, PORCN, POU2F2, POU3F2, PPARGC1B, PPFIA3, PPM1H, PPP1R9A, PPP2R3B, PRDM1, PRIMPOL, PRKAG2, PRKAR1B, PRKCE, PRMT3, PRR5L, PRSS2, PRSS3, PSG1, PSMC3IP, PSPH, PTGER4, PTGES, PTGR1, PTPMT1, PTPN12, PTPN3, PTPRE, PTPRN, PTPRR, PTPRS, PUS7L, PXDN, RAB27A, RAB36, RAB3IL1, RAET1E, RAP2B, RASA1, RASAL2, RASSF2, RASSF5, RBBP6, RBCK1, RBMS3, RBPMS2, REC8, RECQL4, REEP6, REPS2, RFPL4AL1, RFX8, RGS10, RGS2, RGS3, RGS4, RHBDD1, RIMKLA, RIN2, RIPK2, RNASE1, RNF144B, RNF152, RNF43, ROBO1, RPH3AL, RPL17, RPP40, RPS10, RPS4Y1, RPS6KA2, RRBP1, RTL3, S100A11, S100A6, SAAL1, SACK1A, SAGE1, SAMD12, SAMD3, SAMD9, SAP30, SARDH, SC5D, SCAMP5, SCAND3, SCARA5, SCG2, SCML2, SCN9A, SDC2, SDCCAG8, SEC24D, SELENOH, SELENOM, SELPLG, SEMA3C, SEMA4G, SEMA5A, SEMA6A, SEPTIN6, SERPINA1, SERPINB8, SERPINF1, SERTAD1, SESTD1, SFN, SFR1, SFRP1, SGCE, SH2D2A, SH2D4A, SH3BP4, SH3GL2, SH3PXD2B, SHC4, SHF, SHISA4, SHOX2, SHTN1, SIRPA, SIRPB1, SIRPG, SLC10A3, SLC14A1, SLC25A23, SLC25A27, SLC25A45, SLC26A4, SLC35F2, SLC37A1, SLC38A1, SLC38A2, SLC41A2, SLC43A1, SLC44A2, SLC45A3, SLC7A2, SLC7A8, SLC8A1, SLC9A8, SLIRP, SLITRK2, SMAD1, SMIM14, SMPDL3B, SNAI2, SNPH, SNRNP25, SNX10, SNX21, SNX7, SNX9, SOCS3, SORBS1, SORBS2, SORL1, SOX4, SOX6, SPAG4, SPINT2, SPOCK1, SPON1, SPON2, SPP1, SPRED2, SPTLC3, SQOR, SRD5A3, SRGAP1, SSBP2, SSC4D, STARD13, STEAP1, STK32B, STX11, STXBP2, SUCO, SULF1, SUN2, SUSD5, SYNDIG1, SYNE1, SYNGR1, SYT1, SYT11, SYT7, SYT9, SYTL1, SYTL3, TACC1, TADA2B, TANC2, TANK, TAOK2, TAOK3, TBC1D14, TBC1D2, TBL1X, TBX15, TCEAL9, TCF4, TESPA1, TEX19, TEX29, TEX30, TFAP2C, TFPI, TGFB1I1, TGFBR3, TGM2, THBS1, THPO, TIAM1, TJP1, TLN1, TMC6, TMC7, TMCC3, TMEM107, TMEM131L, TMEM132B, TMEM150C, TMEM171, TMEM177, TMEM214, TMEM216, TMEM25, TMEM255B, TMEM263, TMEM42, TMEM45A, TMEM47, TMEM64, TMEM86A, TMEM92, TMEM98, TMSB4X, TMX4, TNC, TNFAIP2, TNFRSF11B, TNFRSF12A, TNFRSF19, TNFRSF1B, TNFRSF21, TNFRSF8, TNFRSF9, TNFSF13B, TNFSF15, TNFSF8, TNS3, TOMM5, TP53I11, TPO, TRABD2A, TRAM1, TRAPPC6A, TREM1, TRIM59, TRIML2, TRIQK, TRPS1, TSC22D3, TSPYL2, TST, TTYH2, TUB, TUBB4A, TUNAR, TXNRD1, UBE2D4, UBE2E3, UBR7, UQCC1, UQCC3, USP43, UTRN, VANGL2, VCX, VCX3A, VCX3B, VEGFC, VGF, VGLL3, VILL, VSIR, VSTM1, VWA5A, VXN, WDR12, WDR24, WDR76, WNT5A, WSB2, WSCD1, WWC3, XBP1, ZC2HC1A, ZDHHC13, ZDHHC14, ZDHHC23, ZEB2, ZFHX4, ZFP62, ZFP82, ZFY, ZNF22, ZNF23, ZNF274, ZNF280A, ZNF287, ZNF320, ZNF347, ZNF385A, ZNF385B, ZNF391, ZNF415, ZNF44, ZNF470, ZNF474, ZNF480, ZNF488, ZNF516, ZNF518B, ZNF521, ZNF57, ZNF600, ZNF662, ZNF667, ZNF699, ZNF704, ZNF724, ZNF75A, ZNF808, ZNF816, ZNF880, ZNF91, ZSCAN12

Column: 12967_2024_5211_MOESM5_ESM.xlsx-C_FUS-DDIT3-eGFP_vs_eGFP-Table_S3_Regulated_genes_between_scaffold-cultured_HT1080_FUS_DDIT3-eGFP_cells_and_control_cell_lines
Genes (1873): ABCB8, ABCB9, ABCC2, ABCC4, ABHD12, ABHD17C, ABHD3, ABHD6, ABI3BP, ABLIM1, ABTB2, ABTB3, ACADS, ACADSB, ACADVL, ACAP1, ACOT2, ACOX2, ACSL3, ACTA2, ACTG2, ACTL8, ACTN2, ACVR1C, ACY1, ADA, ADAM11, ADAM12, ADAM19, ADAM28, ADAM9, ADAMTS16, ADARB1, ADARB2, ADAT2, ADCY8, ADCYAP1R1, ADD3, ADGRA3, ADGRD1, ADGRE1, ADGRL2, ADGRL4, ADISSP, ADRB2, ADTRP, AFAP1L2, AFF3, AGA, AGPAT5, AGTPBP1, AHCYL2, AHR, AIM2, AJAP1, AJUBA, AK4, AK5, AKAP1, AKAP12, AKAP3, AKAP6, AKNA, AKNAD1, ALAS1, ALCAM, ALDH18A1, ALDH1B1, ALDH1L2, ALDH2, ALDH3B1, ALDH5A1, ALG12, ALKBH8, ALPK1, ALPK2, ALS2, ALS2CL, AMIGO2, AMPD2, AMPD3, AMPH, ANGPT2, ANGPTL2, ANK1, ANK2, ANKLE2, ANKRD1, ANKRD10, ANKRD20A1, ANKRD33B, ANLN, ANOS1, ANPEP, ANTXR1, ANXA10, ANXA3, ANXA5, AOAH, AOX1, AP1G2, AP3S1, APH1B, APMAP, APOBEC3D, APOL6, AQP11, ARG2, ARHGAP18, ARHGAP22, ARHGAP29, ARHGAP30, ARHGAP31, ARHGAP4, ARHGAP5, ARHGEF16, ARHGEF40, ARHGEF6, ARL1, ARL14EPL, ARL4A, ARLN, ARMC5, ARMCX2, ARNT2, ARPC3, ARRB1, ARRDC3, ARSA, ARSB, ARSD, ARSJ, ASAP3, ASB1, ASNS, ASPA, ASRGL1, ASTN1, ATG12, ATOSB, ATP10D, ATP11A, ATP2B1, ATP2C2, ATP6AP1, ATP6AP2, ATP6V0E2, ATP8B2, AXDND1, B2M, B3GALT5, B3GNT9, BACH1, BAG2, BAIAP2, BAMBI, BBOF1, BCAP29, BCAR1, BCKDK, BCL11B, BCL6, BCO2, BDH1, BDKRB1, BDKRB2, BDNF, BEND7, BEX2, BFSP1, BHLHE41, BICC1, BIRC2, BIRC3, BLM, BLTP3A, BMP1, BMP2, BMP6, BMPR1B, BNIP3L, BRF2, BRIX1, BST1, BTBD19, BTG1, C12orf60, C14orf132, C1GALT1C1L, C1QTNF1, C1QTNF6, C1R, C1RL, C1S, C1orf122, C1orf226, C1orf53, C3, C3orf18, C4orf33, C5orf58, C6orf141, CA12, CA9, CACNA1A, CACNA2D1, CADM1, CADM3, CADPS2, CALHM5, CALR, CALU, CAMK1G, CAMK2D, CAMK4, CAMKMT, CAP2, CARD16, CARMIL2, CASP1, CAVIN1, CBLB, CCDC107, CCDC125, CCDC148, CCDC169, CCDC188, CCDC69, CCDC80, CCL5, CCN4, CCNB1IP1, CCNB2, CCND2, CCND3, CCNG2, CCNO, CCR1, CD109, CD163L1, CD177, CD22, CD274, CD300A, CD33, CD46, CD63, CD7, CD70, CD74, CD82, CD9, CD99, CD99L2, CDADC1, CDC14B, CDC42BPA, CDC42EP3, CDC7, CDCA7L, CDCP1, CDH11, CDH3, CDH4, CDH8, CDK20, CDK2AP1, CDKN2C, CDKN3, CELF2, CELSR1, CELSR2, CEMIP, CENPV, CERCAM, CERS4, CETN2, CFAP251, CFAP263, CFAP300, CFAP57, CFAP96, CFH, CHAC1, CHD1L, CHFR, CHI3L2, CHKA, CHMP3, CHPF, CHPF2, CHRFAM7A, CHRM3, CHRNA9, CHST11, CHST15, CHST2, CIC, CIITA, CILP2, CISH, CIT, CITED2, CKAP4, CKB, CLCA2, CLCN4, CLCN5, CLDN4, CLEC11A, CLEC2B, CLGN, CLIC2, CLIC3, CLIP1, CLIP4, CLMB, CLP1, CLYBL, CNKSR1, COBLL1, COG7, COL12A1, COL15A1, COL17A1, COL18A1, COL4A6, COL6A1, COL6A2, COL6A3, COL8A1, COLGALT2, COMMD10, COQ3, CORO1C, CORO2A, CORO7, COTL1, COX11, COXFA4L2, CPA4, CPB1, CPEB1, CPED1, CPNE5, CPQ, CPVL, CRABP2, CREB3, CREB3L1, CREB3L2, CRELD2, CREM, CRHBP, CRIP2, CRYAB, CSF2RA, CSMD1, CSMD2, CST3, CST7, CSTB, CSTF2, CTH, CTHRC1, CTNNA2, CTNNAL1, CTSA, CTSB, CTSH, CTSO, CTSV, CUBN, CXXC4, CYB5R2, CYBRD1, CYP2R1, CYP2S1, CYP3A5, CYTH2, CYTH4, DAAM1, DAB2, DAGLA, DAGLB, DAPK1, DCAF4L1, DCBLD1, DCBLD2, DCLK1, DCTD, DCUN1D5, DDAH1, DDAH2, DDR2, DDX10, DDX27, DDX43, DDX51, DDX60, DECR1, DENND11, DENND2A, DEPDC7, DEPP1, DFFA, DGAT2, DGKA, DGKE, DGKG, DHODH, DHRS13, DHRS2, DHRSX, DHX33, DHX58, DIPK1A, DKK3, DLAT, DLL3, DLX1, DMKN, DMTN, DNAJB11, DNAJB5, DNAJB9, DNAJC3, DNASE1L1, DNASE2, DNMT3B, DOCK10, DOCK11, DOCK9, DPCD, DPP3, DPPA4, DPYD, DRC10, DSE, DSEL, DSG2, DSP, DST, DTD2, DTX4, DUS4L, DUSP18, DUSP2, DUSP6, DYDC2, DYNC1I1, DYNLT2, EBNA1BP2, ECE1, ECHDC2, ECM1, EDIL3, EDNRA, EFEMP2, EFHC1, EFNA1, EFNA5, EGLN3, EGR1, EGR2, EHD2, EIF4EBP1, ELAPOR1, ELMOD1, ELOVL2, EMB, EML6, EMP3, ENO2, ENOSF1, ENOX1, ENPP4, ENTPD1, ENTPD6, EPAS1, EPB41L1, EPB41L3, EPB41L5, EPHB1, EPHX1, EPOR, EPS8L2, ERBB3, ERC2, ERCC6, ERG28, ERI1, ERO1A, ERRFI1, ESM1, ESRRA, ETNK2, ETV1, EVI2A, EVI2B, EXO5, EXOC6, EXPH5, EXT2, EYA1, F11R, F2R, F2RL1, F3, FABP4, FABP6, FAHD2B, FAIM, FAM110B, FAM114A1, FAM13A, FAM161B, FAM169A, FAM20C, FAM217B, FAM219A, FAM219B, FAM227B, FAM3C, FAM81A, FAR2, FARS2, FAS, FASN, FASTKD1, FASTKD3, FASTKD5, FAT4, FAXDC2, FBN1, FBN2, FBXO34, FBXO41, FBXO44, FCHSD1, FCRLA, FCRLB, FDX1, FDXACB1, FEM1A, FERMT1, FES, FEZ1, FEZ2, FGF12, FGF5, FGFR4, FGGY, FHIP2B, FHIT, FHOD3, FIBCD1, FICD, FILIP1, FKBP10, FKBP7, FKBP9, FLG, FLNC, FLRT2, FLT1, FN1, FNDC3B, FOXO1, FOXP2, FRG2, FRMD4B, FRMD5, FRMD6, FST, FSTL1, FTCDNL1, FUCA1, FUCA2, FXYD5, FYN, FZD4, FZD6, FZD7, FZD8, GABBR2, GABPB2, GABRA4, GABRA5, GABRG3, GADD45B, GAGE1, GAGE2A, GALNT15, GALNT4, GALNT7, GALNT8, GAP43, GAPDH, GATM, GBE1, GBF1, GBP2, GCA, GCAT, GCLC, GCLM, GCNT3, GCSH, GEMIN6, GFAP, GFPT2, GGCT, GGT1, GINM1, GJA1, GJB2, GK, GLB1L, GLB1L3, GLDC, GLG1, GLIPR1, GLIPR2, GLT8D1, GLT8D2, GLTP, GLUL, GLYATL2, GLYR1, GMFG, GMIP, GMPPB, GNG11, GNGT2, GNPTG, GOLGA3, GPAA1, GPAM, GPC1, GPC6, GPD1L, GPR4, GPR84, GPR87, GPRC5C, GPX8, GRAMD1B, GRAMD2B, GRB14, GRHL1, GRK3, GRTP1, GSPT2, GSTO2, GTF2H2, GTF2H2C, GUF1, GUK1, GXYLT2, GYS1, H1-2, H2AC6, H2AJ, H2AX, H2BC11, H2BC21, H2BC26, H2BC4, H2BC5, H2BC8, H4C5, H4C8, H6PD, HAS2, HBE1, HBEGF, HCFC2, HCLS1, HDAC11, HDX, HEATR1, HEPH, HERC5, HERPUD1, HES6, HFE, HHEX, HHIP, HHIPL2, HIP1, HIVEP2, HJURP, HKDC1, HLA-A, HLA-B, HLA-C, HLA-DMB, HLA-DOA, HLA-DPA1, HLA-DPB1, HLA-DRA, HLA-DRB1, HLA-DRB5, HLA-F, HMGB2, HMGCR, HMGN3, HMOX1, HOOK3, HOXA1, HOXB13, HOXC13, HPS3, HPS5, HPSE, HRCT1, HRH1, HRH2, HS3ST1, HS6ST3, HSD17B6, HSD17B7, HSD17B8, HSD3B7, HSF1, HSP90B1, HSPA12A, HSPA1B, HSPA2, HSPB8, HSPD1, HSPE1, HSPH1, HTRA1, HYCC1, HYKK, IAH1, ICAM1, ID4, IDNK, IFFO1, IFI27, IFI27L2, IFI35, IFI44, IFI44L, IFI6, IFIT1, IFITM1, IFT122, IFT80, IFTAP, IGF2BP3, IGFBP3, IGFBP7, IGSF3, IKBIP, IL13RA2, IL17RA, IL17RC, IL17RD, IL18R1, IL1R1, IL1RAPL1, IL21R, IL23R, IL24, IL27RA, IL32, IL36G, IL4R, ILDR2, INAFM1, INHBA, INHBE, INPP1, INPP4A, INPP5J, INSC, INSYN2B, INTS6L, IQSEC1, IRF2, IRF7, IRF9, IRS1, IRS2, IRX2, ISG15, ISG20, ISM2, ITGA10, ITGA3, ITGA4, ITGA5, ITGA7, ITGB1, ITGB3, ITGBL1, ITM2B, JAG2, JAM2, JMJD8, JOSD2, JUN, JUNB, KALRN, KANK1, KAZN, KBTBD3, KCND1, KCNG1, KCNH3, KCNJ15, KCNJ8, KCNK1, KCNN3, KCNQ5, KCTD10, KCTD11, KDELR2, KHK, KIAA0319L, KIAA1549, KIAA1755, KIF26B, KIF3C, KIF5C, KIFAP3, KIRREL1, KIRREL3, KITLG, KLF10, KLF9, KLHDC1, KLHDC8B, KLHL15, KLHL23, KLHL4, KLRG1, KRABD2, KRT14, KRT17, KRT3, KRT34, KRT7, KRT80, KRT81, KRT83, KRT86, KYNU, L1CAM, L2HGDH, LAIR2, LAMA3, LAMA4, LAMB2, LAMB3, LAMP2, LARP4, LCE1F, LGALS1, LGALS3, LGR4, LHX6, LIAS, LIF, LIFR, LIMA1, LIMCH1, LIMD1, LIMS1, LIPG, LIPH, LMAN1, LMAN2, LMCD1, LMF2, LMOD1, LNPEP, LOX, LOXL1, LOXL2, LOXL3, LPAR1, LPAR3, LRATD1, LRATD2, LRG1, LRP1, LRP10, LRP12, LRP5, LRP8, LRRC1, LRRC20, LRRC38, LRRC46, LTBP1, LTBP3, LUZP2, LYAR, LYPD1, LYPD5, LYRM7, MAF1, MAFF, MAGEA4, MAGEC1, MAGEC2, MAGED1, MAGI1, MAMDC2, MAMLD1, MAN1B1, MAN2B2, MANF, MAOA, MAP3K20, MAP3K7CL, MAP3K8, MAPK13, MAPK7, MAPKAPK3, MARCKS, MARCO, MARS2, MAST1, MAST3, MB21D2, MBLAC2, MBNL2, MCEE, MCIDAS, MCM8, MCPH1, MCTP2, MCUB, MDGA2, MDN1, MECOM, MED12L, MED15, MEGF8, MERTK, METAP1D, METTL26, MEX3A, MFAP2, MFSD1, MGAT1, MGAT5B, MGLL, MGST2, MICA, MID2, MIIP, MITF, MLLT3, MLPH, MLXIP, MMACHC, MME, MMP10, MMP14, MMP15, MMP16, MMP17, MMP19, MMP2, MOB3B, MOSMO, MOXD1, MPC2, MPP7, MPZL1, MPZL2, MR1, MRAS, MRC2, MRGPRX3, MRPS25, MRPS26, MRPS31, MSC, MSH2, MSI1, MSRB3, MST1, MSX1, MT1F, MT1G, MTAP, MTDH, MTIF2, MTMR1, MTMR11, MTMR9, MTRF1, MTURN, MUC13, MVD, MVK, MVP, MX2, MYC, MYDGF, MYEOV, MYH10, MYO7B, MYOM2, MYRF, N4BP2, NAALADL2, NAGS, NALF1, NAMPT, NAP1L3, NARS2, NAV2, NBPF10, NCALD, NCBP1, NCDN, NCKAP5, NCOR2, NCSTN, NDRG1, NDRG2, NDUFAF4, NEB, NECAB2, NECTIN4, NEFL, NEIL2, NEK11, NELL2, NETO2, NEU1, NEU3, NFATC2, NFE2L3, NFIA, NFIL3, NFKBIL1, NFKBIZ, NGF, NGLY1, NHERF1, NHSL2, NINJ1, NINL, NIPAL2, NLGN4Y, NMB, NME3, NME4, NMT2, NMU, NNMT, NOC3L, NOG, NOL10, NOL3, NOMO2, NOP56, NOTCH2, NPAS2, NPDC1, NPR3, NR2F1, NR4A2, NRCAM, NRN1, NRP1, NRP2, NRXN3, NSUN5, NT5E, NTNG1, NTRK1, NUBPL, NUCB2, NUDT14, NUFIP1, NUMB, NUP210, NUPR1, NXNL2, NXPE2, OAS1, OAS2, OAS3, OASL, OCIAD2, OCLN, OGDHL, OGFOD3, OGG1, OPLAH, OR51B5, OR51I1, OR52D1, ORAI3, OS9, OSCP1, OSGEPL1, OSTC, OTUB2, OXCT1, OXNAD1, OXR1, OXTR, P2RY1, P3H1, P3H2, P3H3, P3H4, P4HA1, P4HA2, P4HB, P4HTM, PABIR3, PAEP, PAG1, PAGE1, PAIP2B, PALMD, PAM, PANK1, PANX1, PAPPA2, PAPSS2, PARD6B, PARP10, PARP9, PASK, PATJ, PATL2, PAX6, PAX8, PBLD, PBX3, PBXIP1, PCBD1, PCDHA1, PCDHB14, PCDHB15, PCDHGA4, PCDHGB7, PCDHGC5, PCMTD2, PCOLCE, PCOLCE2, PCSK1, PDCD2L, PDE10A, PDE1C, PDE4D, PDE7A, PDGFA, PDGFC, PDGFRB, PDIA3, PDIA4, PDIA5, PDIA6, PDIK1L, PDLIM1, PDLIM3, PDLIM5, PDP1, PDPN, PDXDC1, PDZD2, PECAM1, PEG10, PELI2, PEX11A, PEX39, PEX5L, PFKFB2, PFKFB3, PFKFB4, PGAP3, PGAP6, PGF, PGM1, PHB1, PHETA2, PHEX, PHF1, PHF11, PHF13, PHGDH, PHLDA1, PHLDB2, PHPT1, PI4KA, PIGQ, PIGS, PIK3R1, PINX1, PIP4P2, PIP5KL1, PITPNC1, PKD1, PKD1L2, PKIA, PKP2, PKP3, PLAC8, PLAG1, PLAGL1, PLAT, PLAUR, PLBD2, PLCB4, PLCG2, PLEK2, PLEKHA7, PLEKHG2, PLEKHH1, PLEKHN1, PLEKHO1, PLIN2, PLOD1, PLOD2, PLPP3, PLPP4, PLPP5, PLPPR2, PLS1, PLS3, PLXNB2, PM20D2, PNCK, PNLIPRP3, PNPLA7, POC1B, PODNL1, PODXL, POFUT2, POGLUT2, POLR1B, POLR1F, POLR1G, POLR3G, POLR3K, POMT1, PON2, POPDC1, POU2F2, PPARGC1B, PPIB, PPM1H, PPP1R14B, PPP1R16A, PPP1R9A, PPP2R2C, PPP4C, PRAG1, PRDX2, PRICKLE2, PRKAG2, PRKCH, PRMT2, PRMT3, PRR5L, PRR9, PRRT2, PRSS2, PRSS23, PRSS3, PSD3, PSG1, PSG4, PSG5, PSG6, PSG9, PTCHD1, PTGES, PTGFR, PTGR1, PTPMT1, PTPN12, PTPRD, PTPRE, PTPRN, PTPRR, PTPRS, PWP2, PYGB, QSOX1, QTRT2, RAB11B, RAB27A, RAB27B, RAB2A, RAB32, RAB3IL1, RAB6B, RABAC1, RABEPK, RAC3, RAET1E, RALGPS2, RALY, RARA, RASGRP3, RASL11B, RASSF2, RASSF4, RASSF5, RBCK1, RBFA, RBM38, RBMS1, RBMS2, RBMS3, RBPMS2, RCAN3, RCCD1, REC8, RECK, REEP2, RELL2, REPS2, RFPL4A, RFPL4AL1, RFX1, RFX2, RFX8, RGS17, RGS2, RGS4, RGS5, RGS9, RHBDD1, RHBDF2, RHOC, RHPN1, RILPL2, RIMKLA, RIMS2, RINL, RIPK2, RIPK4, RNASE1, RNASEL, RNF144B, RNF150, RNF217, RNFT1, RNFT2, ROBO1, ROR2, RORC, RPN1, RPN2, RPP40, RPS10, RPS4Y1, RPS6KA1, RPS6KA2, RRAGD, RRBP1, RRM2, RSAD2, RSPO3, RUSF1, S100A10, S100A11, S100A13, S100A6, S1PR1, SACK1A, SACS, SALL1, SALL4, SAMD12, SAMD3, SAMD9, SAMD9L, SAMTOR, SAP30, SAPCD2, SATB1, SCAND3, SCARA3, SCARA5, SCARB2, SCARF1, SCG2, SCG5, SCLT1, SCML2, SCN9A, SCUBE3, SDC1, SDC2, SDC4, SDCCAG8, SDF2L1, SDF4, SDHAF3, SEC16A, SEC24A, SEC24D, SEC61A1, SELENOH, SELENOM, SELENOS, SEMA3C, SEMA4G, SEMA5A, SEMA6A, SEMA7A, SENP7, SEPTIN6, SERINC2, SERPINB2, SERPINB8, SERPINE1, SERPINE2, SERPINF1, SERPINI1, SERTAD1, SESTD1, SETBP1, SETDB2, SFN, SFR1, SFRP1, SGCB, SGCE, SGSM1, SH2D2A, SH3BGR, SH3BGRL, SH3BP5, SH3BP5L, SH3GL2, SHC1, SHC4, SHF, SHISA2, SHLD1, SHOX2, SIAE, SIGLEC9, SIM2, SIPA1, SIRPB1, SIRPG, SIRT1, SIRT4, SIVA1, SKA2, SLC10A7, SLC12A4, SLC15A4, SLC16A2, SLC16A3, SLC16A4, SLC17A5, SLC19A2, SLC1A1, SLC1A3, SLC22A5, SLC25A1, SLC25A19, SLC25A20, SLC25A23, SLC25A27, SLC25A30, SLC25A35, SLC26A4, SLC29A2, SLC29A3, SLC2A1, SLC2A13, SLC35B2, SLC35D4, SLC35F2, SLC35G1, SLC37A1, SLC38A1, SLC38A10, SLC38A5, SLC39A7, SLC39A8, SLC41A2, SLC44A2, SLC44A5, SLC45A3, SLC6A6, SLC6A8, SLC7A2, SLC8A1, SLC9A1, SLC9D1, SLFN11, SLIT2, SLITRK5, SMAD1, SMC1B, SMCP, SMIM13, SMIM14, SMIM3, SMIM8, SMPD1, SMTN, SNAI2, SNAP25, SNAPC1, SNCG, SNRNP25, SNRPN, SNX10, SNX21, SNX25, SNX7, SNX9, SOCS2, SORBS1, SORBS2, SORL1, SORT1, SOX13, SOX4, SOX6, SPAG4, SPINT2, SPIRE1, SPN, SPOCK1, SPON1, SPON2, SPP1, SPR, SPRY1, SPTBN1, SPTLC3, SQLE, SQOR, SRD5A3, SREBF2, SRPX, SRSF9, SSBP2, ST6GALNAC3, ST8SIA1, STARD4, STC1, STC2, STEAP1, STEAP3, STIM2, STING1, STK10, STK32B, STMN3, STRBP, STS, STX11, STX2, STXBP2, SUDS3, SUGCT, SULF1, SUMF1, SUMF2, SUN2, SURF4, SUSD5, SUSD6, SV2A, SYBU, SYNDIG1, SYNE1, SYNGR1, SYNJ2, SYNPO, SYT1, SYT11, SYT17, SYT9, SYTL3, TADA2B, TAF1B, TAF1D, TAF4, TAF5, TAGLN2, TANC2, TAOK2, TAOK3, TAPBPL, TARBP1, TAX1BP3, TBC1D10A, TBC1D10B, TBC1D17, TBC1D22A, TBL1X, TBL2, TBX15, TBX3, TCEAL9, TCF20, TCF4, TCIRG1, TCTN1, TCTN2, TDRKH, TEC, TELO2, TENM1, TENM2, TENM3, TENT5A, TENT5C, TEX19, TEX29, TFAP2C, TFAP4, TFDP2, TFEB, TFF2, TFPI, TFRC, TGFB1I1, TGFBI, TGOLN2, THBS3, THEMIS2, THPO, THYN1, TIAM1, TIGD1, TIMM8A, TIMP1, TIMP3, TIPIN, TLCD1, TLCD4, TLCD5, TLE1, TLN1, TMC6, TMCC3, TMCO4, TMED2, TMED9, TMEFF2, TMEM107, TMEM131L, TMEM132B, TMEM14B, TMEM160, TMEM165, TMEM171, TMEM175, TMEM177, TMEM187, TMEM214, TMEM216, TMEM255B, TMEM263, TMEM38A, TMEM39A, TMEM42, TMEM45A, TMEM47, TMEM59, TMEM70, TMEM86A, TMEM92, TMEM98, TMF1, TMOD1, TMPPE, TMSB15B, TMSB4X, TMT1B, TMTC3, TMX4, TNFRSF10B, TNFRSF19, TNFRSF1B, TNFRSF8, TNFRSF9, TNFSF13B, TNFSF15, TNFSF8, TNS2, TNS3, TP53BP1, TP53I11, TPBG, TPCN1, TPH1, TPI1, TPO, TPRKB, TRAM1, TRAM2, TREM1, TREM2, TRIB2, TRIM14, TRIM22, TRIM44, TRIM5, TRIM58, TRIM59, TRIM9, TRIML2, TRIQK, TRMT6, TRMT61B, TRPM8, TRPS1, TSACC, TSC22D3, TSEN2, TSLIG3B, TSPAN1, TSPAN31, TSPAN9, TST, TTC19, TTC32, TTYH2, TUB, TUBA1A, TUBA4A, TUBB2B, TUBB4A, TUNAR, TWSG1, TXNIP, TXNRD1, TYW1B, UBE2C, UBE2D4, UBE2E3, UBN1, UBR7, UGDH, ULK2, ULK3, UNC119B, UQCC1, USP18, USP2, USP43, USP45, USP53, UST, UTP15, VANGL2, VAT1L, VCAN, VCX, VCX3A, VCX3B, VEGFC, VEPH1, VGLL4, VILL, VKORC1, VLDLR, VNN2, VOPP1, VSIR, VSTM1, VWA5A, VWA8, VWDE, WASHC2A, WASHC3, WDR12, WDR24, WDR35, WDR4, WIPI1, WLS, WNT3, WNT5A, WNT7A, WNT9A, WSB2, WSCD1, WWC3, XBP1, YIPF2, ZBTB44, ZC2HC1A, ZC3H8, ZDHHC11, ZDHHC14, ZDHHC23, ZEB2, ZFAND4, ZFHX4, ZFP14, ZFP28, ZFP62, ZFP69, ZFP69B, ZFP82, ZFTA, ZFY, ZFYVE21, ZIK1, ZNF14, ZNF18, ZNF22, ZNF23, ZNF280A, ZNF287, ZNF311, ZNF320, ZNF347, ZNF354A, ZNF354B, ZNF385A, ZNF385B, ZNF385D, ZNF391, ZNF429, ZNF442, ZNF443, ZNF470, ZNF473, ZNF474, ZNF480, ZNF488, ZNF516, ZNF521, ZNF554, ZNF556, ZNF558, ZNF57, ZNF571, ZNF580, ZNF589, ZNF600, ZNF607, ZNF620, ZNF641, ZNF649, ZNF662, ZNF665, ZNF667, ZNF670, ZNF680, ZNF681, ZNF688, ZNF699, ZNF704, ZNF718, ZNF789, ZNF808, ZNF816, ZNF880, ZNF91, ZNF93, ZSCAN18

Column: 12967_2024_5211_MOESM5_ESM.xlsx-D_eGFP_vs_WT-Table_S3_Regulated_genes_between_scaffold-cultured_HT1080_FUS_DDIT3-eGFP_cells_and_control_cell_lines
Genes (403): ABCC2, ABL2, ACAT2, ACOT2, ACP7, ACSL3, ACTG2, ACTL8, ADGRE2, ADRB2, AFAP1L2, AGPAT5, AHR, ALOXE3, ALS2CL, AMOTL2, ANGPT2, ANKRD1, ANKRD30B, ANKRD33B, ANPEP, ANXA10, ANXA3, AOAH, APLP2, ARHGAP28, ARL14EPL, ARNT2, ARRDC3, ARSA, ARSJ, ASB1, ATP2B1, B4GAT1, BDKRB2, BEX1, BEX4, BMERB1, BPGM, BRIP1, BST1, BST2, C12orf60, C14orf132, C1RL, C1S, C21orf91, CA12, CADM1, CADM3, CALR, CAPG, CCDC102B, CCDC188, CCN1, CCN2, CCN3, CD177, CD40, CD74, CD82, CD9, CDC37L1, CDCP1, CDH8, CDK15, CEMIP, CEP128, CERCAM, CGAS, CHGB, CHI3L1, CHI3L2, CHMP3, CHPF, CHST14, CILP, CLCA2, CLCN4, CLEC11A, CLU, COCH, COL6A1, COL6A3, COL8A1, CPNE7, CPQ, CRABP2, CRELD2, CRYAB, CSMD1, CST3, CSTB, CTHRC1, CTSA, CTSD, CXADR, CYB5D2, CYFIP2, CYP2J2, CYP2R1, CYTH3, DAGLB, DCAF4L1, DCC, DDR1, DDX51, DHX33, DIXDC1, DLC1, DNASE2, DOCK9, DPPA4, DSG2, EBF1, EDIL3, EFNB2, EFR3B, EMB, ENC1, EPAS1, ERAP1, ERG28, ERP29, ESM1, EXO5, F11R, F3, FAM110B, FASN, FASTKD5, FBN1, FBXO32, FCGRT, FCMR, FDPS, FES, FGFRL1, FGGY, FKBP10, FKBP9, FLNC, FMN2, FOS, FRG2, FZD3, GADD45B, GALNS, GALNT16, GALNT2, GALNT4, GALNT7, GAP43, GCLC, GLB1L, GLIPR1, GLT8D2, GLUL, GNS, GPR162, GPR39, GREM1, GRTP1, GSAP, GSTZ1, GULP1, GXYLT2, HCLS1, HDX, HEPH, HHIPL2, HLA-DPA1, HLA-DRA, HLA-DRB1, HMGN3, HSP90B1, HSPA1A, HSPA1B, HSPA2, HSPH1, HTRA1, IFI27, IFI27L2, IFI44, IFI44L, IFI6, IFIT1, IFITM1, IGSF3, IL15, IL1B, IL1RAPL1, IL24, IL4I1, INHBA, IQSEC1, IRS2, ISM2, ITGAX, ITGB2, ITGB8, ITGBL1, KCNAB2, KHK, KIAA0319L, KLHL15, KRT34, KRT80, L1CAM, LAMP1, LGALS3BP, LIMCH1, LIPG, LMAN2, LMCD1, LOX, LOXL2, LPAR1, LRRC15, LRRC38, LTBP1, LYPD1, MAGEC1, MAGEC2, MAN2B2, MANF, MARS2, MATN2, MCC, MCM8, MCPH1, MDK, MERTK, MICA, MTHFR, MYH15, NATD1, NCSTN, NDRG2, NEDD9, NEFL, NOD1, NOP56, NOVA1, NPDC1, NPTXR, NR4A1, NRSN2, NUCB1, NUPR1, OAS2, OAS3, OASL, OGFOD3, OXTR, P4HB, PAGE1, PAM, PARP16, PCBP3, PCF11, PCNA, PCOLCE, PCSK9, PCYOX1L, PDE4B, PDE4D, PDGFRL, PDIA4, PDIA5, PDIA6, PDP1, PDPN, PEG10, PGF, PHACTR1, PIGS, PIP5KL1, PLCB4, PLEKHA4, PLEKHH2, PLK2, PLOD1, PNCK, PODNL1, POLR1F, PON2, PPIB, PPIC, PPP2R2C, PRDM1, PRDX2, PRIM1, PTPRN, PUS7L, PXDN, QRICH2, RAB27A, RAB39B, RAB7B, RAC3, RALGPS2, RCAN3, REPS2, RGS4, RIMS2, RNFT1, ROR2, RPN2, RRAGD, S1PR1, SC5D, SCG2, SCPEP1, SEMA5A, SERPINB2, SERPINI1, SESN2, SGK1, SH2D4A, SHISA4, SIAE, SIL1, SLC25A19, SLC29A2, SLC7A8, SLIT2, SLITRK2, SLITRK5, SMC1B, SMPD1, SMPDL3B, SNCG, SNRPB, SOCS3, SPATA13, SPN, SPOCK1, SPP1, SRPX2, ST6GALNAC4, STARD13, STC2, STK35, STS, STXBP2, SULF1, SUMF1, SYNDIG1, SYNE2, TAF5, TAGLN, TAPBPL, TBX3, TCTN1, TCTN2, TENT5A, TENT5C, TFAP2C, TGFBR3, TGM2, THBS1, TMEM25, TMEM255B, TMEM42, TMEM63B, TMEM70, TNC, TNFRSF10B, TNFRSF11B, TNFRSF1B, TNFRSF9, TPO, TRABD2A, TREM2, TRIM58, TRIM9, TRMT6, TRPV4, TSC22D1, TSPAN1, TUB, TUBB2B, TWSG1, UBE2D4, UPF3B, VAT1L, VCX3A, VGF, WWOX, ZBTB26, ZFP82, ZMYND10, ZMYND11, ZNF239, ZNF287, ZNF33A, ZNF385D, ZNF518B, ZNF596, ZNF681, ZNF724, ZNF771
